Paper: PMC3822542
Source: Rummagene, which extracts columns of genes from supplementary tables. Genes are given as human symbols even where the study used another organism, and not in the table's order.

Column: jcmm0012-0553.pdf-5-PUSL1
Genes (7): AURKAIP1, CCNL2, DVL1, INTS11, MRPL20, MXRA8, TAS1R3

Column: jcmm0012-0553.pdf-5-MMEL1
Genes (7): ACTRT2, ARHGEF16, MEGF6, PRDM16, TP73, TPRG1L, WRAP73

Column: jcmm0012-0553.pdf-5-BRF1
Genes (7): BTBD6, CRIP1, CRIP2, MTA1, PACS2, TEDC1, TMEM121

Column: jcmm0012-0553.pdf-5-C20orf90
Genes (8): COL9A3, DIDO1, GID8, MRGBP, NTSR1, OGFR, SLC17A9, TCFL5

Column: jcmm0012-0553.pdf-5-Q6ZR49_HUMAN
Genes (7): C20orf204, OPRL1, PRPF6, RGS19, SAMD10, SOX18, TCEA2
